Gene lists read by software from the paper's tables and supplementary files (Rummagene). Names were converted to human gene symbols, whatever the organism studied; row order is not kept.

Genes (11): BRAF, MET, KRAS, EGFR, RET, ERBB2, ROS1, ALK, IDH1, FGFR2, PIK3CA
Column: med-2025-1289-sm.pdf-3-Unnamed_5

Genes (19): FGFR3, PTEN, BRCA2, AKT1, MET, FGFR2, PIK3CA, ROS1, EGFR, NTRK3, BRCA1, KRAS, ALK, RET, ERBB2, IDH1, BRAF, KIT, NTRK1
Column: med-2025-1289-sm.pdf-4-Unnamed_3

Genes (10): ALK, ATM, KRAS, AKT1, BRAF, ARID1A, BARD1, ARAF, KIT, EGFR
Column: med-2025-1289-sm.pdf-5-Gene

Paper: PMC12596872
